Source: Rummagene, which extracts columns of genes from supplementary tables. Genes are given as human symbols even where the study used another organism, and not in the table's order.

Genes (9): ARL6IP6, KCNQ1, MYRF, NOS1AP, PLEKHH2, POC1B, SCARB1, STK33, TAX1BP1
Column: 12920_2018_321_MOESM1_ESM.xlsx-Supplementary_Table_1-Supplementary_Table_1_Correlation_of_findings_in_our_study_with_previous_studies

Paper: PMC5773038
